Paper: PMC8236596
Source: Rummagene, which extracts columns of genes from supplementary tables. Genes are given as human symbols even where the study used another organism, and not in the table's order.

Column: Table_1.docx-0-Supplemental_Table_1_Quantitative_serum_protein_array
Caption: statistically significant differences in serum levels in HV vs. SVC (FDR <0.2) (Figure 1B, **Supplementary Table 1**)  Quantitative serum protein array  Click here for additional data file
Genes (38): ANGPT1, BDNF, CCL1, CCL13, CCL17, CCL2, CCL7, CCL8, COMP, CXCL13, CXCL5, CXCL9, EGF, IGFBP3, IL10, IL11, IL13, IL15, IL17A, IL17B, IL1RN, IL2, IL31, IL5, IL6, IL7, LIF, LTA, MICA, PF4, SELE, SPINT2, SPP1, THBS1, TNFRSF21, TNFSF14, TPO, TSLP
